Gene lists read by software from the paper's tables and supplementary files (Rummagene). Names were converted to human gene symbols, whatever the organism studied; row order is not kept.

Genes (9): CTLA4, HNF1A, HNF4A, INS, KCNJ11, KLF11, OAS1, PTPN22, SLC30A8
Column: JDR2025-3346256.nxml-Table_3-Gene

Genes (14): ABCA13, ARHGAP10, ATIC, BTN3A1, GPSM1, HELT, IGHMBP2, MARS2, MLPH, MOGAT1, MYH7B, SERPINA5, SNTG1, WDR19
Column: 3346256.f1.pdf-0-Unnamed_0

Paper: PMC12688644
